Source: Rummagene, which extracts columns of genes from supplementary tables. Genes are given as human symbols even where the study used another organism, and not in the table's order.

Genes (20): ALB, ANXA5, AR, CCNA2, CDK2, CHEK1, EGFR, ESR1, GSK3B, HSP90AA1, KDR, MAPK14, MAPK8, MET, NOS3, PARP1, PGR, PPARG, PRKACA, SRC
Column: fphar-16-1614546.nxml-TABLE_2-Target_name

Paper: PMC12446271
